Source: Rummagene, which extracts columns of genes from supplementary tables. Genes are given as human symbols even where the study used another organism, and not in the table's order.

Genes (9): EP300, ETS1, FOXM1, MYB, NFKB1, SMAD3, SNAI1, SP1, SRF
Column: cells-12-02213.nxml--Transcription_Factor
Caption: the genes that were downregulated are associated with the functionality of several transcription factors (**Table 1**)  Genes coding for transcription factors whose expression is decreased in cells treated with the A2AR antagonist but that are overrepresented after data analysisSMAD3ETS1SNAI1SRFSP1EP300NFKB1MYBFOXM1

Paper: PMC10526142
